Paper: PMC7714163
Gene lists read by software from the paper's tables and supplementary files (Rummagene). Names were converted to human gene symbols, whatever the organism studied; row order is not kept.

Column: pone.0242684.s004.xlsx-Sheet1-Unnamed_2
Caption: best 10 SNPs with respect to p-values in each phenotype category are listed in **S4 Table**  The top 10 significant SNPs specific to X and Y region associated with each phenotype(s): Growth model parameters (linf, lamda and alpha) and Bayley neurological phenotypes for both pair-wise and three-variable dependency.SNPs that occur in more than one category (gender or phenotype) are identified with the same color. The "exm" SNPs that were excluded from the downstream analysis are highlighted in red.(XLSX)  Click here for additional data file
Genes (59): USP9X, IL1RAPL1, DUSP9, ARSL, ZBED1, CUL4B, DMD, CD99, RS1, OTUD6A, MAGEB16, EFHC2, GRIA3, CHM, SPRY3, MAGEC2, GRPR, BRWD3, GLRA2, IL3RA, MORC4, FRMPD4, TRAPPC2, SPANXN4, VCX, WWC3, FMR1NB, IL9R, MAGEB18, PPEF1, ZNF275, ITM2A, DHRSX, DACH2, PDK3, PCDH19, STS, DIPK2B, TBX22, KLHL4, PNPLA4, GABRA3, CT83, KLHL13, SMARCA1, SHOX, GLUD2, CNGA2, SLITRK2, SPANXN3, SRPX, CXorf51A, ACTR6, GPM6B, REPS2, PUDP, CLTRN, HS6ST2, TASL

Column: pone.0242684.s007.xlsx-Sheet1-Unnamed_2
Caption: (for details see Methods section 4.2.1). Although we identified 17 LD SNPs (section of **S7 Table**)  Tissue specific gene expression evidences using GTEx and regulatory function scores from RegulomeDB for the candidate SNPs.(XLSX)  Click here for additional data file
Genes (114): SKI, PRB4, SPRY3, C5orf22, TBX22, KLHL4, SRPX, CXorf51A, LMO1, PAK6, NTN4, ANKRD17, GLUD2, TRAPPC9, EFHC2, TASL, RAB11FIP4, USP9X, ESRRG, PFKFB3, REPS2, MTMR7, PPEF1, NTM, DACH1, TYRP1, IL3RA, GLRA2, SMARCA1, SMIM21, IL1RAPL1, PUDP, PIP5K1B, DUSP9, DHRSX, TMEM260, FBXL17, PRDM16, ELAC2, ATP8B1, FBXO33, GRIA3, PPFIBP1, PUS1, ACTR6, STK39, SLC1A1, KLHL13, ZNF608, ACP3, PPP1R12B, CACNA2D3, IRF8, SPANXN3, CPNE8, UTRN, CT83, DACH2, LAMC2, BOD1L2, SPANXN4, ITM2A, MAGEB18, VCX, FRMPD4, ARSL, CTCFL, CDH8, ATOH8, CHM, YEATS4, CLTRN, FETUB, LHFPL2, PDK3, DNMT1, TRAPPC2, GPR150, CD99, MN1, GRPR, GABRA3, MAGEC2, ZNF275, PRB2, MORC4, GPM6B, ZBED1, ERBB4, CSMD1, RS1, BRWD3, DIPK2B, CNGA2, NELL1, SLITRK2, PCDH19, MAGEB16, ABCG2, FMR1NB, CUL4B, CERS6, PNPLA4, OTUD6A, STX2, CTNNA3, DMD, WWC3, HS6ST2, STS, PLD5, IFI27L1, TULP1, IL9R

Column: pone.0242684.s002.xlsx-Sheet1-Unnamed_3
Caption: Each asymmetric Delta, Δ1, Δ2, and Δ3 identified 77 SNPs (S1 Table), 106 SNPs (**S2 Table**)  The top 106 significant SNPs associated with growth model parameters (linf, lamda and alpha) and Bayley neurological phenotypes using three-variable dependency by asymmetric Delta, ∆_2.The target variable in this table is a neurological phenotype.(XLSX)  Click here for additional data file
Genes (75): TYRP1, TMEM244, TULP1, MAPKAPK3, IRF8, PUS1, ESRRG, CLDN10, NRSN2, CCDC54, FETUB, MSR1, N4BP2L1, INTS7, LRIG1, CNTLN, PPFIBP1, GPR150, NTN4, ATOH8, VCAN, STX2, LMO1, PRDM16, PID1, GPC5, SSBP2, CDH8, ARMC2, DEF8, SKI, SPRY2, CTH, PPP1R12B, CNTN4, STT3A, EIF3M, PRB2, SLC18A2, ZNF107, CTU2, NR2E3, DNMT1, PRB4, LHFPL2, STX8, LAMC2, COL13A1, ZEB2, SLC1A1, RNF152, SAMD5, PIP5K1B, ATP8B1, CDH11, PECR, PLEK2, STUM, CSMD1, MPPED1, ACP3, AKR1B10, MKKS, ANKRD17, HYCC1, FBXL17, IFI27L1, LURAP1L, RAB11FIP4, SDHAF4, ANKRD55, LALBA, GALNT10, EPB41L2, CTCFL

Column: pone.0242684.s001.xlsx-Sheet1-Unnamed_3
Caption: and subjects were used. Each asymmetric Delta, Δ1, Δ2, and Δ3 identified 77 SNPs (**S1 Table**)  The top 77 significant SNPs associated with growth model parameters (linf, lamda and alpha) and Bayley neurological phenotypes using three-variable dependency by asymmetric Delta, ∆_1.The target variable in this table is a growth phenotype.(XLSX)  Click here for additional data file
Genes (57): SPRY2, PLK4, LAMC2, LHFPL2, ICOS, SENP6, TAP2, FETUB, DPP6, LTBP1, SLC1A1, TULP1, PRB2, ATP8B1, TYRP1, ADAM33, NELL1, MAGI2, RYR3, NUMB, PTPRD, ABCG2, ZSWIM5, DNMT1, TACSTD2, RXFP2, ATP2C2, MEIS3, GLYATL1, MB, LUM, MAS1, PUS1, ESRRG, ZWINT, STUM, ATOH8, TMEM273, MFSD8, DYNC1H1, PID1, IQGAP2, BCL2L14, TRANK1, PAK6, PLB1, STK39, ADRA1D, SIK3, PIP5K1B, SULT4A1, RAB11FIP4, OXTR, HEG1, PRDM16, TINAG, CTCFL

Column: pone.0242684.s008.xlsx-Sheet1-Unnamed_2
Caption: 4B for description. These SNPs together with their 69 transcription factor (TF) co-regulators (see **S8 Table**)  Selected SNPs in the top 3 scoring categories of RegulomeDB, with the most likely regulatory functions.(XLSX)  Click here for additional data file
Genes (14): ATOH8, LAMC2, DIPK2B, PFKFB3, DUSP9, DHRSX, CD99, PPEF1, TULP1, ACTR6, PAK6, NELL1, RIMBP2, CTCFL

Column: pone.0242684.s003.xlsx-Sheet1-Unnamed_3
Caption: and Δ3 identified 77 SNPs (S1 Table), 106 SNPs (S2 Table), and 117 SNPs (**S3 Table**)  The Top 117 significant SNPs associated with growth model parameters (linf, lamda and alpha) and Bayley neurological phenotypes using three-variable dependency by asymmetric Delta, ∆_3.The target variable in this table is the SNP.(XLSX)  Click here for additional data file
Genes (78): TAFA5, PRDM16, C12orf42, CRYL1, CXCR4, TRAPPC9, TMPRSS15, PARP15, MSR1, HTR3B, NAV2, TFAP2A, ATP8B1, LHFPL2, CD244, CCN2, PIWIL4, SLC35F4, DUXA, CDH18, KHDRBS2, MAGI3, TEAD1, FAM3B, RAB11FIP4, LMO1, SPATS2L, STK10, LAIR2, PRKG1, GRIA4, HTR1B, CAP2, CDH26, SNX7, SEMA6D, KCNJ6, TMIE, TXNRD3, LYZL4, TMEM41B, ALKBH8, SKI, PDCD6IP, MINDY3, CDK8, ST8SIA3, ARHGEF10, CDKL1, BMPR1B, PYDC2, SMUG1, HOGA1, PPP2R2B, STX2, JAKMIP1, GRM8, LMO3, RAB4A, DNMT1, PTP4A1, LARGE1, AQP1, C1orf105, SUSD4, PPFIBP1, TMEM108, CNTN6, TGFB2, MANSC1, CCDC174, GRIK2, CSMD1, DIPK2A, MN1, PRKCH, NTN4, PTPN13
